Gene lists read by software from the paper's tables and supplementary files (Rummagene). Names were converted to human gene symbols, whatever the organism studied; row order is not kept.

Genes (8): DHCR7 OCA2 CYP24A1 ASIP SLC24A5 GC VDR CYP2R1
Column: v1.xml-Table_2-Gene

Paper: PMC4119554
